Gene lists read by software from the paper's tables and supplementary files (Rummagene). Names were converted to human gene symbols, whatever the organism studied; row order is not kept.

Genes (982): MTA2 SPIN1 ADNP SIN3A NSDHL HNRNPH1 PHF3 PSMA5 MCM5 MYEF2 AK2 BAZ1B AASS MSI1 ALDH3A2 SPEN EIF3E FUBP1 PRDX6 EDF1 IPO8 FN1 MAP4 RBBP4 QKI MORC2 PFAS XPR1 RFC3 SUPT5H CHERP RPLP0 SNRPF ILF3 TMSB15B CBX5 RPN1 BANF1 H1-0 TAX1BP3 VBP1 SF3B6 MANF SMC2 WBP11 SMARCAD1 NASP IPO7 PRPF8 JPT2 RBPJ PPP4C RPS21 FGG EEF2 PAICS FDPS PPWD1 SEPTIN10 PPP1R8 LARP7 SRSF11 LSM2 NCOR1 SRRM2 RANBP3 SCAF4 WIZ DYNC1I2 MYT1 GTF2E1 CELF1 NT5DC2 CNN3 SNRPB DLX6 TCOF1 GSPT1 PRRC2A PCM1 RPS27A PRDX1 MAGOHB CDK11B PRPF6 RCC2 YY1 RCOR2 RPL28 RFC1 CHAMP1 MDC1 PPA1 TARDBP CCT2 PABPC1 SNRPC ZMYM4 VIRMA CZIB BCLAF1 CBFB RARS1 SOX5 RPL31 HCFC1 SART3 PRPF40A DTYMK CBX3 TRMT112 ITGB1 RPL14 TRA2B POLR2A CCAR1 TPM4 SERBP1 RPL8 RPL3 RPL5 RUVBL1 POLD2 RAD50 ITGA2 FBL EPB41 PSMB1 UMPS TLE1 TERF2 HSPG2 HNRNPA0 PSMC4 PDIA6 PRDX4 MCM6 FOXG1 LUC7L EIF3B TSN MATR3 U2AF2 APPL2 CFDP1 PRPF31 LMNB1 ZC3H18 PBRM1 GTF2I HNRNPA2B1 SPTA1 RALY IPO5 UBXN1 SVIL ZW10 PLRG1 RPS3A RPL32 CRKL TTLL12 FLNB SERPINB6 TERF2IP POLR2C PTK7 MAT2B TRRAP NEK9 CDC73 DDX6 PLXNB2 HMGB2 TSNAX RAN NUMA1 GPC1 PFN1 GPC4 FKBP10 DDX3X ZNF22 CLIC1 WTAP PPIB RPS4X PRTFDC1 RPRD1B NUP93 MCMBP ARHGEF1 CALU ACIN1 CTBP1 SOX2 LSM3 RPS20 MSH6 PUS7 MYO6 SUPT16H THOC5 STOML2 SUN2 UBA2 SRSF4 MCM2 RFC4 TUBGCP3 PPP1R14B CKB STOM NUDT15 UBR7 IGFBP2 LZTFL1 SRSF6 RPS26 ARID1A HBG2 ZMYND8 HDAC2 NONO RPS6 RPL19 ZNF638 VIM POLDIP3 POLD1 HNRNPD TPR CNBP MYH9 ASPH H1-10 GTF3C1 HBE1 CCT3 COL6A3 GLYR1 EIF4EBP2 MCM4 NCOA5 DHX9 RPS13 SF3A1 FBLN1 CCT8 KDM5C DDTL ZEB2 CHD3 HNRNPA3 INTS4 TRA2A DDX19A DHX15 COL12A1 TCERG1 SF3B5 NIPBL HPF1 RBM12 PLCG1 KPNB1 DHX38 KHDRBS1 EZR NUP205 PALLD PSME3 TUBAL3 FUBP3 COL6A2 NUCLEOLIN MKI67 SMARCA5 PAF1 IGF2BP3 ST13 DDX21 DOCK11 PTGES3 HMGN5 GTF3C4 THYN1 TUBG1 NCAPD2 YBX1 PRKCSH POLD3 GOLGB1 ZYX FAT4 THUMPD1 RTF1 DIDO1 LIG1 STAG2 TUBB VEZF1 SNRPG PSMD5 RBM15B BICD2 TMPO LGALS1 STIP1 AHNAK XRCC6 FXR1 SMC4 GSTP1 RAB8B HSPA1A U2SURP ANXA5 ING3 BUB3 TXNL1 FKBP5 FDFT1 HNRNPM RPS12 HP1BP3 PSMB4 KHSRP NAP1L4 RPL36 DOCK7 FEN1 RAVER1 SF3B3 MPDZ GPC2 PRPF39 LUC7L3 EIF3C CBX1 TAF15 MSH2 AIMP1 RPL37A SNRPD1 DUT SMC3 MPPED2 FKBP4 MCM3 WDR5 GSTM2 FUS NCBP1 RPA3 NUDT5 INTS1 LLGL1 SRSF2 DDX1 PDS5B IPO9 ELP2 GCN1 EIF3L SMCHD1 BOD1L1 EIF4A1 PRPF19 UBXN7 PTBP1 FIP1L1 SMARCD1 SSRP1 DBR1 CFAP20 GLRX3 TRIP12 SNRPE HNRNPC NELFB CPSF6 FNBP1L TNPO1 ADH5 SNRNP70 EFNB1 UNC45A PRMT1 AHSG BCL11A NHLRC2 RBM3 STAG1 NUDC FXR2 EML1 DNAJC9 RNF2 API5 NUP50 MRC2 SF3B2 RBP1 DDB1 DCC HNRNPA1 RPL21 BAX NUP155 CROCC KAT7 SREK1 ELP1 SERPINC1 PPID HNRNPU RPRD2 SNRNP200 TUBB6 PDS5A VARS1 DIS3 PPP4R2 XPO1 SRP68 CCAR2 PSME2 TBR1 CHTOP SUGT1 NCAPH SMARCB1 AHCY DDX18 SNRNP40 UBQLN4 RPSA RPS23 TMSB4Y ELAVL4 EIF1B BCAS2 MTA1 DARS1 SMAD1 GTF2F2 CREBBP PCBP1 NUP85 CTBP2 UROD RO60 NXN ABCF1 RPAP3 PDCD11 MAGED2 DDX5 TBL1XR1 RNF40 ALDH7A1 HMGB1 SEPHS1 GOLGA4 AGT GTPBP4 PRPF4 CHD8 RANBP2 RAD21 DHX16 ZNF512 SCAF8 HMGB3 EPHA7 SPECC1L ZNF326 PSME1 MSN TSR1 ASCC3 RPS17 CRNKL1 NES KARS1 ALYREF SARNP ADI1 DDAH2 PARP1 ZNF462 U2AF1 PPP4R3A ELAVL1 RPA1 ZC3H14 NOP58 HDGF EHMT2 CLIC4 PDCD6IP FAU HDAC6 SNW1 HNRNPK KIF5B XAB2 IGF2BP1 PSMA7 CSTF1 CKAP4 ENAH PTPN12 NFIX PLG DDX39B PHF5A HDGFL2 MYL6 SNRPD3 CTCF SYNE2 RSF1 FBN2 SRRM1 PGD COIL HNRNPR H1-4 APOA1 COPB2 AQR PLIN3 ERH SMARCA4 YLPM1 CHD7 TUBA1C CSTF2 PDCD4 PSMA1 H1-5 RPL10A P4HB CWC27 PHF6 H2BC21 DPF2 MAT2A EIF4A3 AKR1A1 DDX23 BTF3 PDIA4 MGST1 GNPDA1 ADAR PTMA HNRNPDL RPS3 PBX1 MESD SRSF7 SHMT1 YTHDF2 AFP ILF2 SND1 CNOT1 DECR1 RPLP1 LSM14A RUVBL2 VTN NUP98 HSPA5 MYO1B SMARCC1 NAP1L1 FKBP9 ALB MRE11 GLO1 TXLNG SRBD1 SYNCRIP MEIS2 SF3A3 GART EIF6 SH3BGRL HNRNPAB CRYZ AMBP POGZ SERPINF2 DNAAF5 TLN1 NOP2 RPN2 BACC1 OARD1 TFIP11 LBR XRCC5 UBE2I THOP1 COL6A1 RCC1 SAFB DCPS FTO PLCB3 MACROH2A2 CTR9 DCAF7 FABP5 RNH1 CTNNBL1 SON THOC6 CHD2 NOP56 RNPS1 HNRNPUL2 TIAL1 RPL13 NELFCD RPL10 RAD23B IWS1 SMARCC2 EIF3I SAE1 PTN UGDH SETMAR H3-3A TOP2B SART1 SRSF9 MYH10 MEX3A EXOSC10 RPL7A SRP72 HSP90AB1 H2AZ1 LDB1 RTCB RPS18 SRP9 KDM1A ALDH16A1 SRSF3 DIAPH1 HSP90B1 EPHA3 CORO1B MDK RPL27 RBM39 PHIP CNOT12 GATAD2B NACA NME7 SCFD1 SMNDC1 SMU1 RPLP2 LSM8 IMPDH2 RPL23A PATZ1 MYH1 SERPING1 EWSR1 TOP2A DDX17 SMAD2 DEK UBE2L3 MYL12A RBM8A TCF20 NUP188 FABP7 MCM7 DNMT3A ACAT2 UPF1 CDK2 SET SEC61G CARHSP1 TSLIG3B CAPRIN1 TTR PCBP2 H6PD DDX46 ISYNA1 SRRT KLC4 NUP160 PUF60 SNRPD2 NUP153 SMAD4 RPA2 MTHFD1 C11orf58 RPS16 SNU13 LSM4 SHMT2 RPS14 DBN1 IRF2BP2 EEF1A1 SNRPA RANBP1 PIN4 RPS9 TP53BP1 ATIC UBTF FGA SRSF1 RTRAF GFPT1 CSRP2 WDR19 HNRNPL RBBP7 GANAB CENPF PCNP EIF5B SCAF11 NUP210 DOCK1 ATXN10 TLE3 PPAT MBD3 KPNA2 RACK1 LAMA1 CALD1 TRIM28 SERPINH1 LDHB TRIOBP MTREX XPO5 PPM1G PTBP2 NUDT21 SFPQ MCAM RPS11 RPL17 RPL38 SCRIB UHRF1 ZNF428 CPSF2 EIF3M CNOT3 EP400 ELAC2 CSTF3 NSD3 IQGAP1 ERBIN THOC1 LMNB2 RNF20 SRP14 DDX39A CAD DDX42 CPSF3 ACP1 RCN1 PRRC2C NUP43 APAF1 C1QBP RIF1 NUP133 IK EIF3A EFTUD2 LIG3 CPSF7 ANP32A RPRD1A MED1 NPM1 TRIM33 MDN1 GMPS HAT1 HNRNPUL1 SF1 RECQL IRF2BPL ANP32B AKAP12 RBM10 DKC1 CAPZA1 TAGLN2 XRCC4 GTF2F1 RAI14 BCL2L2-PABPN1 CTNNA1 PHGDH RBMX CREB1 GNL3 NAT10 RPS8 BACH2 PKM TCP1 DCTPP1 TXNRD1 CMBL RPL26 RPS28 HNRNPH3 CAT SEH1L DNMT1 PSMA6 KIF15 TOP1 AKAP9 APOB CTNND1 APEX1 GSS AGO1 HTATSF1 PAK2 PDCL3 SFRP1 PRPF40B GALK1 BCL11B XRN2 RPL23 PDE4DIP SUCLG2 RPS27 PSIP1 TIA1 RCN2 PNN RPL30 PFDN5 UNC119B EXOSC3 WAPL ROCK1 EXOSC4 POLR2B BPTF CENPV THOC2 RFC5 PDCD5 METAP2 RPS24 NELFA NELFE BRD3 NFIA SNRPA1 CSE1L SSB IGF2BP2 PHF2 HNRNPF LEO1 ZC3H4 ALDH18A1 SRSF10 FBN1 DAZAP1 RPL22 KDM3B LSM14B ZPR1 RDX SERPINA1 AFDN THRAP3 TJP1 RPL12 ZCCHC8 IQGAP2 MSI2 RBM25 FMC1-LUC7L2 ACTL6A H2AC14 SF3A2 PAPOLA HSPA9 ANKRD17 SALL2 SEPTIN9 POGLUT3 MACROH2A1 VRK1 G3BP1 CPSF1 RBM22 ZMYM2 NSD2 IDH1 ITIH1 PKN2 DCAF1 NXF1 FHL1 RBM14 AKAP13 USP47 NFIB CDC5L RRM1 ADGRG1 RBM4 LGALS3BP USP39 CBS SMARCE1 TUBGCP2 PDLIM1 TPT1 RSL1D1 PHC2 PSPC1 PSMA3 CHD4 PHF10 PCNA SUPT6H EIF3G USP10 ANXA2 TCEA1 TRIM24 UNK VANGL2 SMC1A GABPA EIF5A SUB1 ZNF207 PRKDC ASPSCR1 ZC3H13 FKBP3 FLNA HBZ EIF3F THSD7A CIRBP CPNE3 EHMT1 AKR7A2 ATF7IP IGF1R
Column: 41467_2023_39411_MOESM8_ESM.xlsx-E50-Gene_name
Caption: we identified marker proteins (upregulated proteins) for each stage (Fig. 2E and Supplementary Data **5**)  Supplementary Data 5

Genes (275): DDAH2 SRSF4 DDX5 TPR NPM1 MYEF2 ELAVL3 TBR1 ZNF428 ACIN1 PPM1G HNRNPH1 NSFL1C HNRNPAB PRMT1 FASN SRP9 GRB2 HDGFL3 HNRNPR NEFM BCL9L PTPRZ1 NFIX PAK2 IRF2BPL NELL2 CAPG CBX3 PRPF40B RBM4 FTO ARID1A GPC2 CDKN1B YLPM1 RPS12 HNRNPDL SERBP1 PFDN5 FMC1-LUC7L2 NOVA2 KHSRP EEF1A1 TCP1 SNRNP70 SCAPER SF3A1 API5 FABP7 LSS CBX1 TUBAL3 ANP32A CARHSP1 SAFB DKK3 NIPSNAP3A KHDRBS1 HNRNPU IDH1 APP DPYSL3 SRSF1 ISYNA1 TP53BP1 ELAVL4 TERF2IP FDPS FKBP4 CELF1 BUB3 ILF2 PTMA KDM5C NUCB1 TTR RPSA SUB1 CHD3 UBQLN4 FKBP3 THRAP3 ELAVL1 VCAN XRCC6 DDX6 GGH NONO PLXNB2 BRD3 LGALS1 MAP1B EFTUD2 FUS EIF4A3 ACTL6B CLIP2 PAFAH1B3 SSB CAPRIN1 ZPR1 HNRNPF TCOF1 FUBP1 SARNP PRPF40A CSK FBLN1 SATB2 COPB2 HMGB1 RUFY3 SPIN1 MACROH2A2 EWSR1 GLOD4 SCUBE1 TARDBP ZBTB18 PCBP2 TXNRD1 HNRNPH3 DHX15 SRM HNRNPA1 RBM12 PTX3 UCHL1 DHX9 DYNC1I2 GSR ALB APEX1 TBCB RPL31 ANKRD45 PGLS PHF10 AKAP9 NUMA1 CHD4 CCT3 SRSF7 SF3B3 ASAH1 CIRBP PRPF8 HMGCS1 SRSF2 PCBP1 ILF3 LMNB2 UBXN7 UBQLN1 PPP1R14B PSPC1 MAP1LC3B CENPV HNRNPUL2 FAT3 DCX SF3B2 YBX1 PGD LSM14B PSIP1 RELN PHIP LMNB1 FKBP9 TALDO1 CHAMP1 CYRIA SRGAP2 TUBB3 VIM NAP1L4 TBCA HNRNPD HDAC2 RBMX SNRNP200 SH3BGRL3 AKR1A1 INA CCT8 SART3 HDGF MECP2 CORO7 EXOSC3 DDX17 SMARCC2 OGA DAZAP1 POGZ HCFC1 SRGAP1 PTBP2 CREBBP HNRNPM PRKCSH FAT4 EIF4A1 MYG1 TRIM67 HSP90B1 TMPO HNRNPA0 CEP170 ADNP SHTN1 IRGQ APLP1 CRACD EML1 SMC3 ERH CBX5 CSRP2 UBE2N CCT5 DBN1 EPB41 ATRX SFPQ NACA FN1 JPT1 MPPED2 EEF1B2 UBTF MYT1L TUBB6 KIDINS220 UBE2I PPA1 TMSB15B MARCKSL1 RUVBL2 ST13 GSS CCAR2 MACF1 PDE4DIP ARFGAP3 HNRNPC U2AF2 RBP1 TRIM28 RBBP4 ZEB2 TOP2B ISLR2 IGFBP2 PLXNA2 NUCLEOLIN RUVBL1 ATAT1 MATR3 SMC1A PLIN3 CHL1 BCL11A CRMP1 HNRNPL XRCC5 SF1 AARSD1 SET TAF15 HDGFL2 DIAPH1 RBM15B
Column: 41467_2023_39411_MOESM8_ESM.xlsx-E90-Gene_name
Caption: we identified marker proteins (upregulated proteins) for each stage (Fig. 2E and Supplementary Data **5**)  Supplementary Data 5

Genes (46): GNAQ CSPG5 MAP1LC3A RASGRP2 CPNE7 MAP4 GNA11 FARP1 NRXN1 DCLK1 CMAS RALA UCHL1 CPNE2 DYNC1I1 PLPPR3 MAPT DPYSL5 IGSF3 MAP2 CST3 DCX CPNE5 NCS1 PSD CXADR TUBB3 TUBA1A TRIM2 STMN2 HMGCS1 LPCAT1 FABP3 BCAN SHTN1 RAC3 ARL8A CRMP1 ALDH1B1 STX12 RTN4 PTGDS JPT1 EEF1A2 CRIP2 LRP1
Column: 41467_2023_39411_MOESM8_ESM.xlsx-E120-Gene_name
Caption: we identified marker proteins (upregulated proteins) for each stage (Fig. 2E and Supplementary Data **5**)  Supplementary Data 5

Genes (550): RAB3C PYGM ALCAM GNB1 ATP5MG IL1RAPL1 RHOA PDHX ADAM22 HAPLN1 STUM PHYHIPL DNAJC5 ICAM5 GFAP MARK2 AVL9 ATL1 SLC4A10 OXCT1 VDAC3 PFKP NDUFA11 SEPTIN8 ME3 LRP1B EHD3 COXFA4 EPB41L2 GABBR2 PGAM1 NAPG MTARC2 STXBP1 RPL7A ALDH1A1 SLC2A3 MADD FBXO2 RAP1GAP HPCAL4 KCTD16 HEBP1 AGK CD81 ATP6V0D1 NRCAM CISD1 MAP1A PURB ACAD9 TLN2 DNM1 TOMM70 GNG8 SLC6A1 MCU NDUFV2 PSD3 SFXN5 SYNJ1 NDUFV1 GK STX1A GNAI1 ABLIM2 ATP5MK PRKCA GOT1 ERC2 BDH1 RGS7 NCDN ATP6V0A1 PLCD3 CRACDL A2M COX7A2L PRNP CYFIP2 MARK4 MMUT NDUFB10 CACNA2D3 LETM1 NT5E NRGN IQSEC2 EPB41L3 ATP1A4 SLC25A5 RASGRF2 CNTNAP5 SUCLA2 RAC1 CDKL5 DLGAP2 AHCYL1 PTPA MAOA WDR7 DGKB GABRB1 HBG2 SV2B CAMK1 TRHDE CNTN1 CACNG3 TUBA1B MDH1 CKMT1B ATP6V1E1 SYT1 BSG PPP3CA ACTR3B CADM2 PALM CRYM CLTB PLCD1 LY6H SLC4A4 DMTN OMG NECTIN1 KIAA1217 GNB2 GNG3 NDUFAB1 PURA SUCLG1 AQP4 CYLD ATP6V1C1 CPNE4 AP2A2 AKR1C1 SH3BGRL2 TUBA4A CAMK2A CAMK2B SLC8A1 ATP5F1A NDUFS3 COX6A1 CYCS SYNPO MDH2 CYP46A1 SYN1 GRIN2A CRTAC1 GNAO1 PLEC RAD21L1 SLC1A3 RIMBP2 SCN2B NSF PADI2 CTNND2 NPTX1 IGSF8 CNRIP1 CAMKV IDH3G PRDX5 SH3GL2 CNP SLC25A3 CRAT SIRPA UQCRC1 AP2A1 NDUFA9 CORO1A RHOC STX1B GAP43 SLC25A22 NNT HPRT1 VDAC2 INF2 RASAL1 SH3GLB2 DNM1L ADAM23 EPN1 MPC2 ECHS1 ATP2B3 CLTC PGM1 DPP6 SNCA ANXA6 HRAS NDUFA12 OPA1 ANK2 CDH13 SCG2 UQCRC2 RHOT1 NUMBL KCNAB2 PHB2 GPM6B PPP3R1 CYC1 BIN1 NT5DC3 GRIN2B ADIRF CSRP1 ALDOC ADGRL1 CD47 GRIA1 HSD17B12 MGST3 SLC30A3 NDUFA7 SLC3A2 MTCH2 AMPH ATP1B2 SH3GL3 RYR2 FAAH C2CD2L GRM3 SPTAN1 AIFM1 FBXO41 ATP6V1G2 GNG12 NDUFA10 ATP1A3 SLC25A4 PKP4 SPTBN1 ATP6V1D MAOB PLPPR4 PTPRN2 NDRG2 KIAA1549L ARHGEF2 SNAP91 YWHAH ABAT PLXNA1 SFXN1 SLC1A2 GPD2 SYN2 SLC6A17 SLC25A11 CAMSAP3 PACSIN1 ATP2A2 ATP11A SLC12A5 KCNMA1 ATP5PO AK4 BAIAP2 ACSL6 SPARCL1 SFXN3 NDUFS2 ATP6V1A MAP2K1 MAST3 ATP8A1 PPFIA3 IDH3A SNCB CYRIB FBXL16 SCN2A STXBP5 SYP ATP1B1 IVD NDUFA13 VAMP2 THY1 CPLX1 OAT DUSP3 DMXL2 NDUFC2 TPPP ATP5ME NDUFS1 LANCL1 MAP6 DLAT CIT SLC1A4 BTBD8 SOD2 GRM5 COX4I1 ABR PTPN5 SULT4A1 UQCRH SLC8A2 GABRA1 PTPRD AUH PHKA1 UNC13A DIRAS2 RAPGEF4 RIMS1 LRRC8A AJM1 DOCK9 LYNX1 MAL2 IGSF21 SLC6A11 SIPA1L1 ATP2B2 SHANK2 ARFGEF3 GPR158 VSNL1 PDXK SCAI MBP NAPB CPLX2 SYNGAP1 KGD4 BSN NDUFB4 COX6B1 ACAT1 SLC25A6 SNAP25 SRCIN1 VDAC1 GAD2 ATP6V1H RPH3A OPCML IQSEC1 SNTA1 RFTN1 ADD3 TST GNG4 ATP5MF IMMT CACNA2D1 SLC32A1 ABCD2 CS DYNLL2 HSPA12A PI4KA SYNPR CD200 AGL PDE2A DLG2 SLC17A7 RTN3 PCDH1 NCALD BRINP1 MGLL HEPACAM GPM6A CADPS NDUFB6 DLG3 SEPTIN6 GNB4 NTM RASGRF1 PCLO CNKSR2 GOT2 TMEM65 GRIN1 OXR1 MTCH1 OGDH ATP2B4 GABBR1 GNG7 SEPTIN7 TNR SNCG PRICKLE2 DPP10 RGS7BP DLD PRKCE ADCY1 PPM1H PRKCG LANCL2 MBLAC2 MAPT NPTXR CNTNAP2 PPP3CB PDE1B AP2M1 CADM3 GDAP1 NGEF TUBB4A DNAJC6 ATP2B1 CPNE6 DLG1 ACTN1 PIP5K1C MAP2K4 ATP5PD ALDH5A1 NFASC PHYHIP NRXN3 UQCRFS1 GNB5 CNTNAP1 DLG4 PDHA1 NDUFB9 ABHD10 CADM1 PHACTR1 ATP6V1B2 GRIA2 SGIP1 CNTN3 PREX1 CSPG5 TTYH1 GNAZ S100A1 LRRC7 PRRT2 SYNGR3 EPHB3 PON2 PLP1 NTRK2 HBB SHANK1 HAGH DLGAP1 RAB3A JCAD FLOT2 GLUD1 ACTN2 HK1 NHERF1 NWD2 DDX43 ARHGAP44 NCKAP1 GLS SHANK3 HAPLN4 GRIA3 ASTN1 EPHA4 PTPRA LGI1 ATP5PB TTYH2 MAPK1 OSBPL1A CDC42 SORBS2 SDHA SEPTIN5 CACNA1A NCEH1 AFG3L2 SLC25A12 FLOT1 SPTB AP2B1 TTC7B AGAP2 NDUFA8 KIAA1671 RHOB NCAM2 NEGR1 DGKZ GATD3 PDHB ALDOA CAMK2D AAK1 CAMK2G GABRB2 ARHGDIA PHF24 LSAMP ATP5F1C CASKIN1 ATP1A1 WDR1 ARHGAP32 GDA LINGO1 ACO2 ETFA ACSBG1 IDH3B TOM1L2 SV2A OPLAH ANKS1B PLCB1 HPCA NDUFA5 CEP170B NDUFB7 ACADSB S100B MINK1 SLC2A13 NPTN AK5 RPL6 ROGDI SAMM50 OGDHL GLUL GJA1 PRKCB VPS13A
Column: 41467_2023_39411_MOESM8_ESM.xlsx-P3-Gene_name
Caption: we identified marker proteins (upregulated proteins) for each stage (Fig. 2E and Supplementary Data **5**)  Supplementary Data 5

Genes (40): MCM7 MCM2 CAPG PLPPR3 NCS1 NASP STX12 MCM5 LRRC7 CST3 ALDH1B1 MCM6 GGH DPYSL5 SYNE2 RTN3 CSK DLG4 PDE4DIP RASGRP2 CPNE2 MCM4 ANKS1B FBXL16 MACF1 CLTC MAP1LC3A DCLK1 APP GLUL AARSD1 NUCB1 NSFL1C CEP170 RPH3A MCM3 ARHGAP44 NES STXBP1 HMGB2
Column: 41467_2023_39411_MOESM15_ESM.xlsx-Figure_2E-marker_gene

Genes (62): FSTL4 ZIC1 GRID2IP KCND2 TGFBI RIMS3 GOLGA1 PNMA6F GPRIN2 ZNF687 GABRA6 SLC17A6 CBLN1 NGFR ZKSCAN8 CTNNA3 GRM6 CBLN3 SHF SLC32A1 CDS1 CCDC184 CEP76 KLHL36 MAB21L1 SPARCL1 MCC RAB37 EBF1 KIF26B SPAG1 SKI ISLR PDE3A APOBEC2 CDH15 DES ZNF423 CASP2 DAB2 GRIA4 INSM1 ME1 ZNF536 PTPN5 SCIN ESRRG PCP2 BCHE MTRR RCN3 HOXA5 PGM5 EPS8L2 HSD11B2 GFRA2 SLC7A14 HEPH SLC6A9 DDX43 ZIC2 ENPP6
Column: 41467_2023_39411_MOESM15_ESM.xlsx-Figure_3C-Feature

Genes (5): CDH15 CALB2 ZIC1 RELN GABRA6
Column: 41467_2023_39411_MOESM15_ESM.xlsx-Figure_3E-rowname

Genes (59): SEZ6 DCX CDKN1B PLXNC1 CRABP1 CPNE2 KALRN FLNC HSPA2 RGS14 DPP6 PCSK1N GNE PDIA3 MAP1LC3A KCTD16 PLS3 TP53I3 CNTNAP1 MBLAC2 PLPPR3 PLP1 HYOU1 VSNL1 PGRMC1 VAT1L ZBTB20 MYO18A NCDN STAU2 PHF24 STX12 GNG3 ASTN1 GGH PDLIM3 C2CD2L CMAS FAAH GALM ALDH1B1 SHANK2 CAPS MAP4K4 PRICKLE2 CSK IGSF1 NRXN2 PYGB ACBD7 MYT1L MACF1 BCAN CNP CRACD MAP2K1 LRP1 CEP170 KIAA1217
Column: 41467_2023_39411_MOESM15_ESM.xlsx-Figure_4B-gene

Genes (147): PXK PAK3 TTBK1 TRIO ALB LYN GAK LMNB2 PAK2 TAOK2 NES BRSK2 PRKAA2 OXSR1 MINK1 AKT1 MAST3 TUBA1B MAPK9 TUBB3 TUBB2A PRKACB YES1 CAMK1 STRADA CDK16 DPYSL4 LIMK1 AAK1 CDKL5 SLK PRPH FYN CAMK4 TUBB4A CAMKV MAPK15 CAMK1D EPHA4 DPYSL5 WNK1 MAP4K4 CASK CAMK2G LMNA CDK5 EPHB1 MAP3K5 EGFR BMPR2 TATDN1 LMNB1 NEFL PRKAA1 LMTK2 EIF2AK2 TBK1 PRKG1 PRKCA VIM DPYSL3 MAPK1 SIK3 GSK3B INA RPS6KA5 PIK3R4 MYLK GDA CSK KALRN PRP4K MARK4 MAPK8 TAOK3 MAPK10 EPHB3 MARK2 CRMP1 AKT2 CAMK2B GRK5 CAD TUBA4A CDC42BPA ILK MARK1 CAMK2A DPYSL2 PTK2B TBCK PRKACA NTRK2 AMPD2 MAP2K1 DDR1 SCYL2 MAP2K4 KSR1 CIT PTK7 NTRK3 GFAP CSNK1A1 CDC42BPB STK24 MARK3 STK11 CSNK2A2 NRBP1 PDGFRB EPHB6 WNK2 SRC CDK14 PRKCI NRBP2 MAST1 TNIK ROCK2 STK39 TUBG1 PTK2 RPS6KA1 ABL2 MAP4K3 PRKCD RPS6KA3 MAP2K2 CDK17 PRKCB SCYL1 STK38L PAK1 DCLK1 MAPK3 FER ULK3 TUBB NEFH CSNK1G2 DCLK2 TUBB6 DES BRAF CAMKK1 CDK2
Column: 41467_2023_39411_MOESM15_ESM.xlsx-Figure_6C-rowname

Genes (5): APC BCOR CTNNB1 DDX3X PTEN
Column: 41467_2023_39411_MOESM15_ESM.xlsx-Figure_S4-rowname

Genes (52): HSPA4 JAM3 SPTA1 DCC HSPA13 ATP9A ATP2B1 ATP8A1 NEGR1 NRCAM MAP1B MAG HSPH1 CHL1 ATP13A1 LSAMP ATP2B3 ILDR2 ATP2B4 CNTN1 HYOU1 ATP2B2 HSPA12A CNTN3 OPCML HSPA12B HSPA8 ATP2A2 L1CAM SPTBN1 ATP2A3 JAM2 CNTN2 ATP1A1 MAP1S HSPA4L SPTBN4 MAP1A SPTBN2 CNTN4 ROBO1 SPTB NTM ICAM5 SPTAN1 NEO1 ATP2C1 HSPA2 ATP8A2 ROBO2 NFASC HSPA5
Column: 41467_2023_39411_MOESM15_ESM.xlsx-Figure_S6-rowname

Genes (950): GNAI1 SOD1 HMGB1 HNRNPA0 CAMK2A PRNP NSFL1C TUBA1B OGA MAPK1 CYFIP2 ERC2 SLC12A5 BRINP1 COXFA4 CLTB CLIP2 SCG2 TTYH2 DLG1 NDRG2 MCU NASP NNT LSAMP NOS1 NEFL SFXN5 CACNA2D3 ABLIM1 NUDT11 UCHL1 GABRB2 CLK2 GDAP1 PDLIM3 SYP RBM25 CAMSAP3 AK4 PHACTR1 PEA15 ASTN1 SYNJ1 TERF2IP HNRNPM NDUFA10 YBX1 IMMT ARFGEF3 NRGN CRTAC1 TP53BP1 NT5E DLAT GOT1 PRPF19 NRP2 PRKDC SUN2 CPNE5 RPRD1B RAB3C HAPLN4 CRKL PDS5B GRIN1 NEBL SYT6 PCP4 SYN2 CDKN1B OPA1 S100A1 SIPA1L1 LSM14B BTBD8 SCUBE1 MEF2C ATP2B1 RUVBL2 BCL11A NIPSNAP3A GPC2 GNAQ PSPC1 MGLL AJM1 ALB PLPPR4 ITPKA OPLAH ATP6V1D THRAP3 PLCD3 NUP93 PCDH17 TRRAP MAP1LC3A HADHA HK1 DUSP19 SF1 HDGF NPTXR MSH6 SUPT5H CAPS DDX6 HYOU1 GALM MORC2 CELF1 CEP170B RPH3A PHB2 HDGFL2 COL1A2 MBP PCSK1N EHD3 NTRK2 GLOD4 LRP1B TUBB6 LMNB1 AMPH FAM107B RBMX GAD2 ATP2B4 ZBTB18 NEGR1 ADCY1 SPIN1 PRDX2 ARHGAP44 HNRNPH1 RTN3 ATP11A KHDRBS3 ENTPD3 CADPS AKR1A1 ZNF638 BSN ATP1B1 TCP1 MPPED2 SORBS2 BSG HSP90B1 FLNB TRHDE VPS13A SLC25A3 SFPQ ADAM22 SHANK2 ADIRF NAPG PPP3R1 AAK1 NRCAM MINK1 CHAMP1 COX6B1 DBI RBM4 FBLN1 UBQLN1 SMU1 TF HAGH CNTNAP5 DCLK2 PRKRA EPB41L3 SYNE2 PPA1 TTC7B GNG12 RBM15B TAF15 ACO2 PSAT1 NDUFS1 ERH CNRIP1 ATRX CD38 OXCT1 SRRM2 BRD3 PCNA CDC42 TRIM25 SEPTIN6 CCT3 RBM10 CAMK2G MAP2 GNG7 SLC25A22 SUCLA2 IDH3A SRSF4 LRRC7 ACTL6B CRIP2 HNRNPU APOE CPLX3 CCDC88A MYADM SEMA7A SNRNP200 FAAH LETM1 APP ABAT RASAL1 PHYHIPL CDS2 PAICS BCLAF1 MECP2 TUBA4A UBXN7 CNTN1 CACNG3 UQCRH IARS2 NDUFV1 TUBGCP3 KIAA1217 PGM2L1 SLC30A3 IGSF21 LGI1 LRRC8A NSF KDM5C NCK2 GOT2 APOA1 HNRNPD SFXN3 BCAN LASP1 RUFY3 ADAM23 VWA5A PRPF40A RHOC PGAP1 NFASC CLTC TRA2A KIAA1549L TOMM70 PADI2 PURA NDUFB9 ADGRG1 ACBD7 CACNG8 TRIM2 GRIN2A PURB DPP7 GRIA2 RBM12 HEPACAM SMCHD1 SLC8A2 TARDBP ISOC1 MSN ADD3 LRP1 CSK SERBP1 UQCRB PLP1 SNRNP70 CDH13 CYRIB PREX1 YWHAQ CACNA1A SYNE1 GABBR2 SYT7 KCNMA1 TAGLN2 ARFGAP3 PCDH9 LMNB2 SF3A1 FGA SHANK1 SHANK3 CNTNAP2 ACTR3B PDIA3 FARP1 DDX17 UBTF PTBP1 DGKZ HDGFL3 HBB GPD2 ISLR2 PRKCB IQSEC1 SH3GLB2 RGS7 NDUFB10 PRPF8 CACNA2D1 CDC34 ATP8A1 AHCYL1 MADD UBA2 NRXN2 TCERG1 ELAVL3 ACIN1 ADCY5 NDUFB4 PHF24 CAT MYEF2 MAP10 MAP1B NDUFA13 SLC1A2 IDH1 NECAB2 NDUFB7 HDAC2 PFN2 GAP43 DLG4 PPP1R1B PTX3 AP2B1 RAB3A SCAMP5 CARHSP1 UQCRC1 TP53I3 MAG PTPA CAMK1 NECTIN1 MYT1L RASGRF1 ENO2 ATP5MK DIRAS2 NHERF1 SDHA LYNX1 NDUFS3 SCN2B CADPS2 SLC6A17 MARK2 TOM1L2 SATB2 PLEC CCT5 TNR ATP6V0D1 CALB2 CIT CTSB OGDHL DPYSL5 SRP9 ALOX15 DCX HSPA2 CPNE6 STAU2 SLC2A13 FBXL16 SEPTIN5 MAST3 SMC1A MMUT PACSIN1 MPP2 RALA PLCD1 NECTIN3 ATP6V0A1 VIM DLGAP2 CLIC4 RCN2 MYO18A GFAP RALY DDX1 THY1 CNOT3 TTR EIF4G2 RYR2 WDR7 PPP3CA NCKAP1 APEX1 PFDN6 TUBB3 SERPINA1 ATP1A4 ADNP VCAN IGFBP2 ACTL6A NUCLEOLIN AK1 AGK SUCLG1 PHF10 CNN3 U2AF2 GK GABBR1 NDUFC2 DPP6 AP2M1 CYLD CLASP1 FASN IDH3G CDKL5 ALDOC SLC17A6 EIF4E ZBTB20 GNAZ FKBP4 GRIA1 GAPDH H2AC14 SLC6A11 SYNPR SGIP1 GNG3 FLOT2 API5 MGST1 EPHA4 IGSF8 CDC5L PCDH1 ACADVL IRGQ EPHB3 TPPP3 TBR1 NCALD ATAT1 SLC8A1 GRM3 NELL2 PSD3 TUBAL3 CKB PCBP1 PTPRN2 HADHB CREBBP ATP6V1E1 EPB41 SERPINH1 SYNGAP1 RTN4 FLNC HSPA12A CAMK2B CAMKV IGSF1 MTA2 DYNLT1 STXBP1 CIRBP MEX3A MAL2 IDH3B ZNF428 IMPDH2 EDC4 CRACD IVD FAT4 TPPP RAB6B NUMBL ARL8A PHIP MGST3 DLG2 DPYSL3 CROCC CALR STUM PLS3 SPARCL1 PRRT2 ELAVL1 PTK2B NBEA AKR7A2 CNP OSBPL1A CRACDL SNCA CTNND2 SYN1 DMTN PUF60 PPM1H ALDH1B1 ACSBG1 GNA11 IL1RAPL1 LSS MCCC1 C2CD2L RBP1 DUSP3 LMNA SLC25A5 ABHD10 PLCB4 GABRB1 HNRNPR HPCA NDUFA8 LPCAT1 MACF1 AFG3L2 SULT4A1 KHSRP GSTM2 NCAM2 SRSF1 OLFM1 DMXL2 KIAA1671 FN1 PTPRA LAMB2 PDE2A AKR1C1 PDE4B CYC1 FBXO2 GALK1 ATP6V1C1 DHX9 RCC2 ATP2B2 PRPF40B PAFAH1B3 RASGRF2 EPB41L2 GNG2 STX1A SLC25A11 CNTN3 HPRT1 AK5 SPTBN2 COTL1 PYGL ZEB2 NAXE ABCD2 TH SART3 RUVBL1 DLD DYNLL2 GNE NPTN MYO1B FABP3 ATP1A1 DNM1 LIMCH1 RGS14 GATAD2B PLPPR3 DDAH1 MAP4K4 CADM2 PRKCE RAP1A GPR158 SYN3 ARHGEF2 NDUFB6 SEPTIN7 GSN WDR1 AP2A1 CBR1 MARCKSL1 RFTN1 KTN1 ANK2 RNH1 AUH HNRNPAB DLX6 ACAD9 ATL1 CEP170 PTBP2 PPP1R8 AKAP9 MSI2 TCF4 PTPN5 LANCL2 ARHGDIA GNAL SLC25A12 CD200 PARP1 SAFB GSR DNAJC5 PDE1B UNC13A SPON1 ACTN4 ETFDH SMC3 FHL1 SORL1 MARK4 LINGO1 OAT CENPV TLE3 HNRNPUL1 CORO1B NEFM MEIS2 PAK2 VAT1L NRXN3 SHTN1 GGH OPCML XRCC5 FAT2 P4HB SLC4A10 PENK CACNA2D2 PDE1A CS PLXNC1 CASKIN1 NUCB1 PLXNB2 GDA CORO1C H2BC21 FAM3C PDHB SPTBN1 NES HNRNPDL DCHS1 MBLAC2 TLN2 ARHGAP32 CRABP1 ATP5ME HCFC1 NFIX YLPM1 NEFH MAOA PYGB PGRMC1 BCL11B KCND3 KIF5B PLXNA2 SNCG CLIC1 SLC25A4 CADM1 HECW2 IGSF3 ABLIM2 UBE2I UQCRQ NCEH1 CRYAB CPNE2 RPL38 AQP4 NEO1 OXR1 ACHE GPM6B CRMP1 ITPR1 PALM SCAPER NDUFA5 CMAS PPFIA3 GNG4 ELAVL4 ACADS PRDX4 L1CAM GTF2I ST13 SLC17A7 SLC32A1 ILF3 MAP6 HSPA5 VDAC3 RIMBP2 ATP2A2 EML1 PFDN5 MT-CO2 FOXG1 SETMAR MAP2K1 GSTP1 PLXNA1 CAPG KALRN GRIN2B HAPLN1 NDUFA12 GABRA1 RELN FMC1-LUC7L2 CSRP2 DNAJC6 PRICKLE2 CST3 SNAP25 MAP1A ATP6V1B2 IQGAP2 AHNAK STX12 ACTN2 GNAO1 HSPG2 PSD ROBO1 NTM JCAD TRIM28 PDXK TPR NUMA1 SV2B FLOT1 AIFM1 DHX15 SLC1A3 NOVA2 PRDX5 DYNC1I2 FKBP9 KCTD16 RPSA DLGAP1 ICAM5 PALLD DOCK9 PRKCA DLG3 NCOA5 GJA1 PDE10A SLC6A1 GNB4 DIAPH1 CRYZ FLNA CPNE7 TDRD7 PLCB1 ANXA1 DPP10 SPTAN1 VSNL1 TMSB4Y TOP2B RNF2 CTBP1 PRKCSH NONO SUPT16H TMEM65 SVOP HNRNPH3 AP3M2 GTF3C4 OGDH SYNRG NT5DC3 GART FUBP1 SCAI BIN1 IRF2BPL TCOF1 TRIM67 IQSEC2 RIMS1 MTCH1 ATP1B2 SCN2A ZC3H18 CNTNAP1 GNG8 HPCAL4 SEPTIN8 EZR AKAP12 SPHKAP CFDP1 PDIA4 G3BP2 AHSG SNTA1 STX1B HEBP1 SEZ6 EXOSC3 EFTUD2 AP2A2 CAPRIN1 SMARCC2 CCAR2 INF2 PDE4DIP JPT1 CCAR1 ERC1 RPS6KA5 DDX43 PRKCD HSPA4L TMPO FAT3 CBX5 DDAH2 DGKB RASGRP2 PHKA1 MACROH2A2 SRGAP1 NCDN SFXN1 SLC4A4 IQGAP1 TLN1 ALDH5A1 CHD4 PKP4 CHL1 SRCIN1 RHOT1 MAOB SMPD3 TCEAL5 CYRIA NWD2 ZPR1 DAZAP1 PHGDH SNAP91 CFL1 TNC CORO1A PCLO PSIP1 RBFOX2 EEF1A2 AGAP2 JPT2 GSTM5 CD47 SYNPO POGZ CELF2 INA EFHD2 GNB5 ARID1A RAD21L1 SF3B2 KIDINS220 CHD3 DSP RAP1GAP NDUFA9 VTA1 SF3B3 GLS PTGES2 ITGA6 SPTB CD81 GIPC1 SH3BGRL3 GRIA3 SUB1 SLC7A14 CPNE4 MPC2 MDH1 AGL ATP2B3 SIRT2 EPHA3 NECAB1 HSD17B12 PI4KA NAP1L4 SNCB SNRPG FTO SH3GL2
Column: 41467_2023_39411_MOESM10_ESM.xlsx-region_marker_in_stage-Gene_name
Caption: and subcortical regions at stages F90, F120, and P3 (Fig. 4B and Supplementary Data **7**)  Supplementary Data 7

Paper: PMC10317979 (part 1 of 2)
